Source: Rummagene, which extracts columns of genes from supplementary tables. Genes are given as human symbols even where the study used another organism, and not in the table's order.

Genes (7): KRT1 KRT10 KRT3 KRT4 KRT5 KRT7 KRT9
Column: 12891_2022_Article_5524.nxml--Unnamed_0
Caption: The accuracy was compared between the CNN and each physician (Table **4**)  Difference in the Accuracy between the CNN and Physicians (McNemar test)CNNK1K2K3K4K5K6K7K8K9K10R1R2

Paper: PMC9199233
